Gene lists read by software from the paper's tables and supplementary files (Rummagene). Names were converted to human gene symbols, whatever the organism studied; row order is not kept.

Genes (48): AR, ESR1, ESR2, ESRRA, ESRRB, ESRRG, HNF4A, HNF4G, NR0B1, NR0B2, NR1D1, NR1D2, NR1H2, NR1H3, NR1H4, NR1I2, NR1I3, NR2C1, NR2C2, NR2E1, NR2E3, NR2F1, NR2F2, NR2F6, NR3C1, NR3C2, NR4A1, NR4A2, NR4A3, NR5A1, NR5A2, NR6A1, PGR, PPARA, PPARD, PPARG, RARA, RARB, RARG, RORA, RORB, RORC, RXRA, RXRB, RXRG, THRA, THRB, VDR
Column: v1.xml-Table_1-Official_Name

Genes (40): AR, ESR1, ESR2, ESRRA, ESRRB, ESRRG, HNF4A, HNF4G, NR0B1, NR0B2, NR1D1, NR1D2, NR1H2, NR1H3, NR1H4, NR1I2, NR2C2, NR2F1, NR2F6, NR3C2, NR4A1, NR4A2, NR6A1, PGR, PPARA, PPARD, PPARG, RARA, RARB, RARG, RORA, RORB, RORC, RXRA, RXRB, RXRG, SF1, THRA, THRB, VDR
Column: v1.xml-Table_1-Gene_Symbolb

Paper: PMC4651655
